Paper: PMC5706821
Source: Rummagene, which extracts columns of genes from supplementary tables. Genes are given as human symbols even where the study used another organism, and not in the table's order.

Column: oncotarget-08-93593.nxml--Nearest_gene
Caption: When further adjusted for BMI (Table **6**)  Associations of the 12 SNPs and GPSs with obesity-related and other cardio-metabolic traits after adjusting for BMIFTOPMC4RGNPDA2SEC16BPCSK1MAP2K5ITIH4BDNFADCY3/RBJKCNQ1PAX6GP2GPSallGPSleptin
Genes (11): BDNF, FTO, GNPDA2, GP2, ITIH4, KCNQ1, MAP2K5, MC4R, PAX6, PCSK1, SEC16B

Column: oncotarget-08-93593.nxml--Gene
Genes (12): BDNF, FTO, GNPDA2, GP2, ITIH4, KCNQ1, MAP2K5, MC4R, OCA2, PAX6, PCSK1, SEC16B
